Source: Rummagene, which extracts columns of genes from supplementary tables. Genes are given as human symbols even where the study used another organism, and not in the table's order.

Genes (52): GREM1, ALKAL2, HAPLN2, DLL3, NMU, RELN, VGF, F12, TACSTD2, ULBP1, FGFR3, COL15A1, GRIN2D, ISLR2, WNT7B, ADCYAP1, KREMEN2, DHH, GRIN1, SFRP1, ESAM, LRFN5, NXPH4, PDGFRA, NRXN2, BMP6, SCN4B, LTBP4, GRIK5, CHRD, GRID1, ROR2, ULBP2, PTH1R, RSPO3, PRSS16, RAMP2, SLITRK3, MMP9, THPO, OSTM1, WNT9B, DLL4, NPR1, EGFLAM, CPXM1, EMILIN2, TRH, CA4, CDCP1, FLT1, FLT4
Column: srep37393-s5.xlsx-Signalling-Unnamed_10
Caption: Supplementary Table 6

Genes (154): GRID1, RSPO3, HS3ST1, SFRP2, SPON1, IGSF9B, DLL1, COL2A1, FGF19, F12, BMP3, LGI3, ALK, FSTL4, SFRP5, SHH, NTN1, WNT1, INSRR, ALKAL2, GDF7, CDCP1, ICAM4, C1QL3, ROR2, PCDH1, KIRREL2, INHBB, COCH, UNC5A, GRIN2A, PAPLN, GRM8, LRP2, MUC12, GABRB1, CD8A, ALKAL1, RCN1, FGF17, LRRC26, FLT3, DNER, WIF1, PCDH17, ICAM5, WNT3A, NPPC, TNFRSF11A, CBLN1, C1QL4, DLL4, CRLF1, ACHE, SLITRK3, NRXN2, CHRND, NXPH4, GRIN3B, DHH, LINGO1, FLT1, CA4, IDUA, GRIN2D, CPXM1, SHISA3, GABBR2, GRM4, ISM2, RTN4RL2, FNDC1, LRP1, KREMEN2, NPR1, ADGRB1, VGF, LGR5, COMP, LTK, WNT7B, POMC, CALCA, RET, LTBP4, RGMA, C1QL1, BTNL9, PTH1R, SLC8A2, KL, NOTUM, LRFN5, PCDH8, OSTM1, NMU, ISM1, ELFN2, WNT3, ICAM1, PDGFRA, BTN1A1, TAFA2, GREM1, RAMP2, SHISA2, DLL3, KIT, GDF6, BMP4, CRTAC1, CALCB, NTNG2, RELN, NODAL, GRIK5, ADCYAP1, CNTFR, EPHA6, FGFR3, NTF3, BMP6, TMEM59L, ROBO3, SCN4B, MEGF11, ULBP1, FGF8, CHRNA3, TACSTD2, COL27A1, EGFLAM, DKK2, WNT11, AMN, GDNF, SFRP1, NGFR, CDH23, ERBB4, MMP25, TMEFF2, BDNF, SLITRK5, EFNA2, GABRA4, GFRA2, ULBP2, WNT16, MMP9, NRN1, NPTX1, COL15A1, WNT2B
Column: srep37393-s5.xlsx-Signalling-Unnamed_12
Caption: Supplementary Table 6

Genes (153): SFRP5, ROR2, WNT16, SLC8A2, EPHA6, GFRA2, GRIN2A, SFRP2, DNER, WNT3A, KREMEN2, LINGO1, FGF17, SCN4B, C1QL3, TNFRSF11A, DLL1, LRP2, GREM1, CHRNA3, RGMA, CDH23, NRN1, ACHE, ULBP1, ALKAL2, CA4, ICAM4, PCDH17, COCH, GDF7, ALK, WNT1, LRFN5, POMC, CDCP1, C1QL4, DHH, SHISA3, GABRA4, RTN4RL2, WNT2B, COL27A1, RET, RCN1, MMP25, NTF3, FLT1, CHRND, PAPLN, WNT11, SLITRK5, COL2A1, BTNL9, GRM8, GABBR2, ISM2, SLITRK3, IDUA, DLL3, INHBB, WNT7B, TACSTD2, SFRP1, FGF19, COMP, NOTUM, BMP3, FSTL4, LRP1, KIT, GRM4, SHH, NTNG2, MUC12, WIF1, GRIN2D, PCDH1, LGI3, IGSF9B, CALCB, CALCA, ULBP2, GRIK5, NGFR, NODAL, GDNF, NMU, BMP4, NPPC, MEGF11, FLT3, ERBB4, RSPO3, ICAM5, INSRR, LTBP4, LTK, EFNA2, ADCYAP1, BDNF, EGFLAM, PCDH8, GRID1, VGF, KIRREL2, CPXM1, CRTAC1, GDF6, TMEFF2, CD8A, ICAM1, NRXN2, NTN1, BMP6, TAFA2, HS3ST1, RELN, LRRC26, ROBO3, ADGRB1, BTN1A1, NXPH4, TMEM59L, F12, DLL4, KL, SHISA2, AMN, DKK2, UNC5A, C1QL1, CNTFR, GRIN3B, WNT3, MMP9, FNDC1, CBLN1, ISM1, PTH1R, GABRB1, ELFN2, NPTX1, ALKAL1, RAMP2, COL15A1, FGF8, LGR5, NPR1, PDGFRA, OSTM1, CRLF1, FGFR3
Column: srep37393-s5.xlsx-Signalling-Unnamed_13
Caption: Supplementary Table 6

Genes (94): LRRC26, PTH1R, RELN, GABRB2, ALK, ROR2, TMEM59L, SCN4B, SPON1, ICAM5, COL2A1, IDUA, SLITRK5, ERBB4, KIT, LRP1, ERFE, F12, COL27A1, FGF19, CHRNB1, CRTAC1, COCH, RSPO3, ISM2, CDCP1, GRIN2D, PDGFRA, TAC1, WNT10A, C1QL3, ULBP2, PLXNA4, GRM4, C1QL4, TAFA2, GRIN3B, FGFR3, NXPH4, RET, BDNF, RCN1, KREMEN2, FGF8, POMC, DLL3, COL15A1, ALKAL2, CHRD, INSRR, ICAM1, WNT7B, UNC5A, ELFN2, GRIK5, LGR5, WNT11, NOTUM, ADCYAP1, CHRNA3, EFNA2, CNTFR, DNER, NPR1, LRP2, BMP3, RTN4RL2, WNT3, GDF7, CDH23, GRIN2A, LRFN5, SLC8A2, NTN1, ULBP1, ESAM, GPR158, SLITRK3, BTN1A1, GREM1, FGF5, KL, NPTX1, FSTL4, MMP9, MUC12, BMP1, ACHE, MMP25, IGSF9B, GFRA2, PTHLH, SHISA3, LTBP4
Column: srep37393-s5.xlsx-Signalling-Unnamed_15
Caption: Supplementary Table 6

Genes (93): BMP3, LTBP4, LRRC26, MMP9, CHRD, GRIN2A, RET, CRTAC1, GREM1, SLITRK3, ULBP1, LRP1, FGF8, COL15A1, RTN4RL2, ALKAL2, ICAM5, GFRA2, SLC8A2, ADCYAP1, WNT10A, LRP2, NXPH4, BDNF, INSRR, ULBP2, FGF19, RELN, BTN1A1, CNTFR, LRFN5, ROR2, ESAM, COL27A1, COCH, FGF5, ACHE, GRIN3B, IGSF9B, CDCP1, ISM2, TAC1, POMC, NTN1, GPR158, SLITRK5, WNT11, KREMEN2, GRIN2D, NOTUM, C1QL3, WNT3, PLXNA4, RCN1, NPTX1, CHRNB1, CDH23, GRIK5, GABRB2, PDGFRA, KIT, MMP25, IDUA, GDF7, ELFN2, ICAM1, UNC5A, NPR1, TAFA2, PTHLH, ALK, RSPO3, MUC12, EFNA2, FSTL4, C1QL4, SHISA3, PTH1R, GRM4, F12, LGR5, TMEM59L, FGFR3, ERBB4, CHRNA3, BMP1, ERFE, KL, DNER, COL2A1, DLL3, SCN4B, WNT7B
Column: srep37393-s5.xlsx-Signalling-Unnamed_16
Caption: Supplementary Table 6

Genes (119): F12, TMEM59L, COL15A1, DLL1, AMN, DHH, VSTM2B, ROBO3, UNC5A, BMP6, RSPO3, ISM1, LRFN5, EGFLAM, FLT4, RAMP2, GRM4, C1QL1, FGF8, KIRREL2, CDH23, CA4, SHISA7, CNTFR, NPHS1, WNT11, PTH1R, ULBP1, NPR1, LRP1, TACSTD2, DKK2, GABRA4, CDCP1, SCN4B, ADGRB1, SPON1, DLL4, PDGFRA, NMU, SFRP2, SHISA2, CALCB, BMP1, GABRB2, GREM1, LINGO1, ALKAL2, BTN1A1, NRXN2, EMILIN2, FLT3, GDNF, FLT1, PCDH1, RET, NTNG2, TMEM132E, ULBP2, ROR2, CRTAC1, LTK, INHBB, LINGO3, CHRD, NGFR, CHRNB1, PAPLN, FLT3LG, NTRK1, KL, GFRA2, INSRR, KIT, NRN1, PLXNA4, IGSF9B, ACHE, FGF17, PRSS16, GRIN1, CRLF1, LTBP4, SLITRK5, BMP4, MUC12, IDUA, MEGF11, PDGFA, THPO, ICAM4, TNFRSF11A, COMP, NODAL, MMP25, ICAM1, PTHLH, CBLN1, RELN, PCDH17, OSTM1, LRRC26, ESAM, HS3ST1, MMP9, RTN4RL2, CD8A, SFRP1, SLITRK3, ADCYAP1, RGMA, ISLR2, RCN1, SHISA3, WNT10A, FGFR3, WNT9B, COL27A1, GDF7
Column: srep37393-s5.xlsx-Signalling-Unnamed_18
Caption: Supplementary Table 6

Genes (117): PTH1R, TACSTD2, DHH, MEGF11, CRLF1, WNT10A, NPR1, GDNF, BMP6, LRP1, KIRREL2, EGFLAM, CRTAC1, NRXN2, INHBB, VSTM2B, PCDH17, GFRA2, ACHE, TNFRSF11A, ULBP1, KIT, DLL4, THPO, ISM1, BTN1A1, ADCYAP1, CDH23, RET, RELN, GREM1, MUC12, ROBO3, SHISA3, PAPLN, FLT3, NTNG2, GRM4, RGMA, CBLN1, ALKAL2, GABRA4, LTBP4, FGFR3, COL15A1, CDCP1, IGSF9B, F12, EMILIN2, SLITRK5, RTN4RL2, C1QL1, FLT1, NMU, KL, FGF17, RCN1, LRRC26, HS3ST1, PLXNA4, ULBP2, SHISA2, TMEM59L, NODAL, RAMP2, FLT4, GDF7, NTRK1, ICAM1, SFRP2, INSRR, IDUA, LRFN5, ICAM4, DLL1, COMP, MMP9, SHISA7, PRSS16, CNTFR, RSPO3, ISLR2, OSTM1, PDGFA, SFRP1, CALCB, BMP4, LTK, WNT9B, ROR2, SCN4B, CD8A, PCDH1, NGFR, GRIN1, TMEM132E, SLITRK3, CHRNB1, ESAM, PDGFRA, GABRB2, CA4, CHRD, BMP1, MMP25, NPHS1, FGF8, PTHLH, WNT11, AMN, NRN1, UNC5A, LINGO1, ADGRB1, LINGO3, COL27A1, DKK2
Column: srep37393-s5.xlsx-Signalling-Unnamed_19
Caption: Supplementary Table 6

Genes (198): WNT7B, GRM8, NPR1, IGSF9B, WNT11, IHH, GRIN3B, FLT1, ISLR2, CRLF1, ESAM, IDUA, GREM1, NPPC, MMP25, C1QL4, DHH, WNT6, F12, ICAM5, ROBO3, NGFR, NMU, GABRA4, HS3ST1, CDCP1, NRN1, INSRR, SHISA3, BMP1, SHH, FLT3, CHRND, GRIN2D, FGF19, WNT10A, LRP2, ISM2, ICAM1, SHISA7, CDH23, ICAM4, EGFLAM, ROR2, DNER, GABRB2, LRFN5, GDF6, SLITRK3, BDNF, CDH22, SFRP2, MEGF11, NTF3, RGMA, RAMP2, GRM4, WNT3A, C1QL3, GABRB1, KIRREL2, TNFRSF11A, DKK2, ULBP2, FLT4, RCN1, WNT10B, COL15A1, TAC1, FGF8, RTN4RL1, EFNA2, ADCYAP1, SHISA2, DLL4, ACHE, CHRNA3, MUC12, SCN4B, ALK, NTRK1, COL2A1, INHBB, EPHA6, NPTX1, UNC5A, TACSTD2, LINGO3, GDNF, PRSS16, GRIN2A, CALCA, LRFN2, RTBDN, PTHLH, COCH, PCDH1, GRIN1, RET, TAFA2, SLC8A2, ERBB4, PAPLN, ALKAL1, NOTUM, OSTM1, CPXM1, GPR158, TMEM132E, SLITRK5, SFRP5, WIF1, PTH1R, LGR5, KIT, SFRP1, WNT1, LTK, KL, TMEFF2, FGF17, BMP6, DLL1, NODAL, WNT9B, BTNL9, COL27A1, GRIK5, PDGFA, LRP1, CHRNB1, CALCB, BMP4, CCK, FGFR3, CRHR1, AMN, TRH, ZACN, NTNG2, CA4, PDGFRA, ELFN2, DLL3, ISM1, GABBR2, DUOX2, VSTM2B, C1QL1, CRHR2, LTBP4, WNT2B, CD8A, EMILIN2, TMEM59L, PCDH8, CRTAC1, PCDH17, SPON1, GRID1, KREMEN2, WNT4, ULBP1, NTN1, WNT16, LGI3, LINGO1, WNT3, GABRA6, GFRA2, COMP, POMC, CHRD, VGF, ADGRB1, CBLN1, BMP3, GRIN2C, RELN, RSPO3, RTN4RL2, HAPLN2, NPHS1, PTH2, NXPH4, NRXN2, MMP9, LRRC26, FSTL4, THPO, GDF7, BTN1A1, FGF5, PLXNA4, ALKAL2, PROK2, FNDC1, CNTFR
Column: srep37393-s5.xlsx-Signalling-Unnamed_21
Caption: Supplementary Table 6

Genes (197): INHBB, FGF19, TMEM59L, IHH, CCK, GDNF, DLL1, PROK2, FLT4, ICAM1, TMEFF2, DHH, GRIN1, GABRA4, KIT, NPPC, FGF8, SHISA7, NRXN2, WNT3A, GABRB2, CDH22, COMP, IDUA, NXPH4, LINGO3, BMP3, GRIN2A, INSRR, ADGRB1, PTH1R, WNT10B, ICAM5, CALCB, KREMEN2, ISM1, LRP2, ALK, WNT1, POMC, ULBP2, NODAL, TAC1, COL15A1, NTNG2, SFRP1, GRM4, SHH, BMP4, RTBDN, COCH, VGF, GDF7, ROBO3, WNT16, WNT2B, ULBP1, GREM1, CDCP1, GRM8, SFRP2, PRSS16, CALCA, CNTFR, RET, TMEM132E, ICAM4, SHISA2, WNT4, PLXNA4, WNT7B, FLT1, DLL4, TACSTD2, NRN1, WNT3, THPO, DUOX2, HS3ST1, MMP9, WNT6, NTF3, ROR2, WNT10A, ALKAL2, CRHR2, ELFN2, CHRND, MMP25, ISLR2, RGMA, ZACN, PTH2, LGR5, LRFN5, SLC8A2, WIF1, MUC12, LGI3, CA4, IGSF9B, DNER, KL, BMP6, PTHLH, SHISA3, NTRK1, TNFRSF11A, GPR158, CRLF1, GRIK5, CBLN1, CD8A, GRIN2C, LRP1, WNT9B, SLITRK3, CHRNB1, RTN4RL2, LRFN2, EPHA6, BDNF, RAMP2, SFRP5, PDGFRA, SCN4B, EFNA2, ISM2, CRHR1, COL27A1, TAFA2, MEGF11, GABRA6, OSTM1, PAPLN, LTBP4, SLITRK5, LINGO1, GDF6, ACHE, FGF17, PCDH17, PDGFA, KIRREL2, ADCYAP1, GRIN3B, CRTAC1, BTN1A1, C1QL4, FSTL4, FNDC1, GRID1, LRRC26, C1QL1, RSPO3, NPTX1, NOTUM, DKK2, RELN, PCDH8, PCDH1, RTN4RL1, EMILIN2, FLT3, ESAM, UNC5A, C1QL3, BMP1, NGFR, BTNL9, TRH, CHRNA3, FGFR3, AMN, GRIN2D, WNT11, CHRD, NPR1, EGFLAM, VSTM2B, GABRB1, HAPLN2, F12, NPHS1, DLL3, RCN1, NTN1, LTK, CPXM1, ERBB4, NMU, GFRA2, GABBR2, FGF5, CDH23, ALKAL1, COL2A1
Column: srep37393-s5.xlsx-Signalling-Unnamed_22
Caption: Supplementary Table 6

Genes (159): LRP1, NPPC, EGFLAM, CHRNB1, LGR5, DUOX2, ICAM1, WNT10B, LRFN5, PCDH8, CRHR2, PLXNA4, NTRK1, NOTUM, ULBP2, GDF7, NTNG2, GABBR2, NMU, SCN4B, GFRA2, ACHE, NPR1, CA4, TMEFF2, GRIN2D, INHBB, LTBP4, PCDH1, PCDH17, DKK2, GRIN2A, FGF5, POMC, BMP6, ADCYAP1, RAMP2, MUC12, FNDC1, CNTFR, NGFR, ESAM, SHISA7, WNT11, ERBB4, NPHS1, CHRND, THPO, COL15A1, ADGRB1, MMP25, EPHA6, LTK, NRXN2, GRIN2C, PTH1R, BMP3, WNT4, RSPO3, SLITRK5, LINGO1, SLITRK3, KL, PDGFRA, GRIK5, CHRNA3, RELN, GRID1, C1QL4, IDUA, CALCB, GRM4, IGSF9B, FSTL4, GRIN1, WNT9B, DLL4, CDCP1, PRSS16, GDNF, NXPH4, DHH, DLL1, PTHLH, UNC5A, KREMEN2, ALKAL2, DLL3, GRM8, BTNL9, DNER, TNFRSF11A, WNT7B, COL2A1, EMILIN2, PROK2, SHISA3, FLT4, LINGO3, ROBO3, RET, LGI3, KIT, ALK, RCN1, BMP1, ISM2, SLC8A2, SFRP2, FLT1, GABRA4, MMP9, COL27A1, NODAL, BTN1A1, WNT6, ZACN, CRHR1, PDGFA, BDNF, TACSTD2, SPON1, CDH23, INSRR, SHISA2, HAPLN2, FGFR3, WNT2B, WNT1, GREM1, GDF6, MEGF11, ISM1, CBLN1, RTN4RL2, CDH22, OSTM1, F12, ELFN2, ICAM4, C1QL1, GABRB2, CHRD, WNT10A, KIRREL2, CALCA, GABRB1, NRN1, CCK, FGF17, RTBDN, TAC1, WIF1, HS3ST1, SFRP1, CD8A, VGF, LRRC26, RTN4RL1
Column: srep37393-s5.xlsx-Signalling-Unnamed_24
Caption: Supplementary Table 6

Genes (158): FGF17, SHISA3, WNT1, FLT4, CD8A, BTN1A1, C1QL4, INSRR, MMP25, DKK2, GRM4, PCDH17, CHRNB1, COL27A1, C1QL1, RSPO3, BMP6, BMP1, POMC, GRID1, SFRP2, WNT2B, GRIN1, PTHLH, ALKAL2, FSTL4, NXPH4, MEGF11, PDGFA, DUOX2, CHRNA3, EGFLAM, WNT4, DHH, PCDH8, ROBO3, CDH23, NODAL, MMP9, NRN1, SHISA7, HAPLN2, TACSTD2, ISM2, GDNF, ISM1, EMILIN2, THPO, WNT11, CRHR1, DLL4, PCDH1, CCK, HS3ST1, PRSS16, NGFR, ICAM1, SLITRK3, RTN4RL2, IDUA, PDGFRA, NMU, TNFRSF11A, DLL3, WIF1, RCN1, ICAM4, ACHE, LGI3, TMEFF2, LINGO3, PTH1R, ADGRB1, COL2A1, INHBB, NOTUM, NPPC, GFRA2, GRIK5, RET, CA4, GDF6, RTN4RL1, ELFN2, CHRND, GABBR2, BDNF, SFRP1, KIRREL2, MUC12, CBLN1, NTNG2, SLITRK5, SLC8A2, ADCYAP1, ESAM, CHRD, LGR5, SCN4B, WNT6, GABRB2, TAC1, WNT9B, LRRC26, NTRK1, CRHR2, LRFN5, BMP3, EPHA6, ULBP2, KIT, CDCP1, LRP1, UNC5A, RAMP2, WNT10B, GRIN2C, ALK, RTBDN, GABRA4, FGF5, GRM8, KL, CDH22, RELN, DNER, ERBB4, SHISA2, CNTFR, PROK2, LTK, IGSF9B, F12, FLT1, GABRB1, PLXNA4, NPR1, LINGO1, DLL1, FGFR3, OSTM1, NRXN2, CALCA, WNT10A, GRIN2D, BTNL9, VGF, FNDC1, ZACN, COL15A1, CALCB, KREMEN2, LTBP4, GREM1, GRIN2A, WNT7B, GDF7, NPHS1
Column: srep37393-s5.xlsx-Signalling-Unnamed_25
Caption: Supplementary Table 6

Genes (135): CALCA, NODAL, ISLR2, FGF5, CPXM1, CCK, GABRA4, SCN4B, ULBP2, CD8A, KL, RELN, FGF17, GRID1, PAPLN, CDCP1, PTH1R, LINGO3, GRIN2D, GDF6, GDF7, GRIN2A, GDNF, SPON1, DLL3, CHRNB1, C1QL4, GRIN1, NGFR, VSTM2B, MMP25, KIRREL2, LTBP4, WNT7B, DLL1, NOTUM, PTHLH, BDNF, LRP1, HS3ST1, NTRK1, WNT1, SLITRK5, LGI3, ADGRB1, PCDH1, WNT6, FGFR3, BMP1, RSPO3, GFRA2, ZACN, CBLN1, ESAM, COL27A1, CHRNA3, BMP6, WNT10B, ACHE, WNT3A, FLT4, CNTFR, GRM4, MEGF11, IDUA, EMILIN2, GRIN2C, GABRB1, ISM2, NRXN2, LINGO1, EFNA2, GRM8, SLITRK3, LRFN5, WNT9B, F12, FLT3, GREM1, SHH, RCN1, CA4, KIT, PDGFRA, PLXNA4, MMP9, FGF8, WNT11, GABBR2, DLL4, ICAM1, SLC8A2, NRN1, GRIN3B, ALK, CALCB, EPHA6, GRIK5, PCDH17, PDGFA, KREMEN2, MUC12, HAPLN2, RAMP2, BTNL9, BMP3, GABRB2, EGFLAM, CDH22, ERBB4, NTN1, DNER, VGF, INSRR, SHISA3, NPHS1, NMU, NTF3, FLT1, RET, ELFN2, POMC, INHBB, FSTL4, NTNG2, CDH23, WNT2B, RTBDN, NXPH4, DHH, RGMA, UNC5A, SFRP1, WNT10A, NPPC
Column: srep37393-s5.xlsx-Signalling-Unnamed_27
Caption: Supplementary Table 6

Genes (134): LRFN5, BMP6, GDF6, EGFLAM, GRIN2C, MEGF11, DLL4, RGMA, FGF8, KREMEN2, KIRREL2, SLITRK5, MUC12, ERBB4, CHRNA3, GRIN3B, FLT3, WNT10A, RAMP2, NTRK1, EFNA2, WNT1, SHISA3, GREM1, GABRB2, GRIK5, LRP1, GABRB1, ISM2, RTBDN, PAPLN, ACHE, KIT, INSRR, PDGFRA, CCK, CALCA, COL27A1, SLC8A2, NRXN2, ULBP2, CDH23, FLT4, NTN1, BMP3, NODAL, FGF5, DLL3, UNC5A, WNT2B, NMU, LTBP4, NRN1, VSTM2B, GRIN1, NTNG2, PDGFA, ZACN, ALK, FSTL4, CDCP1, NPPC, NPHS1, FGF17, GDF7, CDH22, SCN4B, ESAM, SFRP1, BDNF, BMP1, CBLN1, WNT11, C1QL4, NGFR, LGI3, GRID1, GRIN2D, WNT3A, MMP25, RELN, WNT6, WNT10B, WNT9B, ISLR2, NXPH4, NTF3, INHBB, DHH, POMC, EMILIN2, CNTFR, RSPO3, GDNF, EPHA6, CHRNB1, GRIN2A, FGFR3, CD8A, MMP9, NOTUM, CALCB, ELFN2, ICAM1, RET, ADGRB1, IDUA, LINGO3, VGF, DLL1, CPXM1, CA4, HS3ST1, FLT1, F12, PCDH1, SHH, DNER, GFRA2, GRM4, WNT7B, PCDH17, SLITRK3, KL, RCN1, BTNL9, LINGO1, GABRA4, GABBR2, GRM8, PTHLH, PTH1R, PLXNA4, HAPLN2
Column: srep37393-s5.xlsx-Signalling-Unnamed_28
Caption: Supplementary Table 6

Genes (68): LRP1, GRIN2A, CRHR1, GABRB2, LINGO1, PDGFA, CDH22, PTH1R, GRIN2D, CALCA, LGI3, LTK, NTNG2, LRRC26, INSRR, VGF, COL2A1, FLT3, TAC1, CHRND, ALKAL1, GDF6, WNT4, NGFR, CCK, C1QL4, KREMEN2, COL15A1, UNC5A, CPXM1, BMP4, RET, EPHA6, RTBDN, NXPH4, MUC12, RGMA, IDUA, GRM8, CA4, NPTX1, PCDH17, ELFN2, COMP, SLITRK3, COCH, DUOX2, C1QL1, GABBR2, GPR158, WNT7B, ACHE, CRLF1, TMEM132E, PTHLH, SFRP1, GRIN3B, DLL4, DNER, RSPO3, WNT1, LRFN2, GRM4, FSTL4, NTF3, WNT3A, PROK2, CHRNA3
Column: srep37393-s5.xlsx-Signalling-Unnamed_30; srep37393-s5.xlsx-Signalling-Unnamed_31
Caption: Supplementary Table 6

Genes (150): COL2A1, GPR158, DKK2, DLL3, EMILIN2, TNFRSF11A, NPR1, CRTAC1, HS3ST1, PROK2, PTH2, EPHA6, UNC5A, NPTX1, RET, DHH, SPON1, CRHR1, ADGRB1, WNT10A, DLL1, GRIN2A, WNT7B, IHH, VGF, ICAM1, ALKAL1, LTBP4, NTRK1, CHRD, ALKAL2, WNT11, GFRA2, CDH22, ADCYAP1, CRLF1, GRIN1, PTH1R, ULBP2, RSPO3, SHISA3, WNT9B, NRN1, FNDC1, ICAM5, COL15A1, COCH, KIRREL2, LINGO1, VSTM2B, TMEM59L, GREM1, GRIN2D, TMEM132E, PAPLN, ACHE, NXPH4, C1QL1, RTN4RL1, RCN1, GRIK5, ISM2, LGI3, DUOX2, CA4, TAFA2, GRM4, NODAL, PDGFA, DLL4, LRP1, DNER, WNT6, WNT3, NMU, RAMP2, BDNF, AMN, EFNA2, GABRA4, SLC8A2, RTBDN, WIF1, SFRP1, WNT16, CNTFR, LRRC26, CALCA, CBLN1, KL, SFRP5, PCDH8, SCN4B, COMP, HAPLN2, TACSTD2, SFRP2, ESAM, ERBB4, CHRNB1, EGFLAM, GRIN3B, RTN4RL2, NPPC, CPXM1, RELN, BTNL9, INHBB, IGSF9B, FGF17, FGF8, GRIN2C, GDNF, FGF19, BTN1A1, LRFN2, GABRA6, WNT3A, ZACN, CHRND, FLT4, LRP2, PTHLH, WNT10B, SLITRK5, INSRR, FLT1, OSTM1, F12, MMP25, PRSS16, MMP9, C1QL4, ROR2, RGMA, FSTL4, MUC12, ISM1, ICAM4, KREMEN2, THPO, CALCB, CDH23, ALK, CDCP1, PCDH17, FGF5, GABBR2, WNT2B, GRID1
Column: srep37393-s5.xlsx-Signalling-Unnamed_33
Caption: Supplementary Table 6

Genes (149): LINGO1, WNT3, INSRR, FSTL4, COL2A1, GABRA4, ULBP2, EGFLAM, CPXM1, CRTAC1, CRHR1, WNT10B, RTBDN, SFRP2, ALKAL1, COL15A1, CALCA, ISM1, CRLF1, GDNF, RCN1, ERBB4, ROR2, NPPC, FNDC1, GFRA2, CDH22, FGF17, GRIN2D, NPR1, WNT11, TMEM132E, RTN4RL1, ICAM1, MMP9, LRFN2, IHH, HAPLN2, WIF1, BTNL9, LTBP4, GPR158, SFRP5, KIRREL2, ADCYAP1, GREM1, UNC5A, VSTM2B, NMU, EMILIN2, FGF8, NTRK1, TACSTD2, SCN4B, DLL1, DLL3, GABBR2, EPHA6, WNT9B, BTN1A1, LRP2, FLT4, SHISA3, F12, CHRD, WNT6, C1QL4, DNER, KREMEN2, C1QL1, DKK2, SFRP1, RGMA, GRIN1, ICAM4, IGSF9B, NODAL, ACHE, CNTFR, LRP1, ZACN, PRSS16, DLL4, NXPH4, GRIK5, RELN, ICAM5, PTHLH, GRIN3B, SLC8A2, CALCB, DUOX2, WNT10A, GRIN2C, ISM2, CA4, ALK, WNT3A, ADGRB1, LRRC26, FGF19, WNT2B, RSPO3, CHRNB1, RET, GRID1, WNT7B, TNFRSF11A, CDCP1, GRM4, ESAM, PTH1R, HS3ST1, VGF, PAPLN, RTN4RL2, COMP, PTH2, GABRA6, LGI3, MMP25, CBLN1, AMN, KL, NPTX1, TMEM59L, FGF5, GRIN2A, CHRND, NRN1, SLITRK5, CDH23, BDNF, PCDH17, PCDH8, PDGFA, INHBB, ALKAL2, WNT16, FLT1, OSTM1, RAMP2, EFNA2, MUC12, PROK2, DHH, TAFA2, THPO, COCH
Column: srep37393-s5.xlsx-Signalling-Unnamed_34
Caption: Supplementary Table 6

Genes (141): WNT6, CRLF1, TAFA2, GREM1, GRIK5, PTH1R, TRH, ERBB4, PTHLH, PCDH1, POMC, WIF1, GABRB2, C1QL1, PROK2, GABRA6, KIRREL2, VGF, ICAM5, IHH, HS3ST1, PCDH17, LTK, RGMA, DLL1, ULBP2, NXPH4, LINGO1, KREMEN2, ELFN2, VSTM2B, RTBDN, CDH23, FGF8, WNT10A, RAMP2, C1QL4, SPON1, AMN, COL2A1, SLITRK5, GDNF, CPXM1, ADCYAP1, WNT3A, LGI3, CNTFR, FLT1, CHRND, SLC8A2, EGFLAM, CDH22, FGF19, NPTX1, FSTL4, RCN1, NMU, FLT4, OSTM1, NTRK1, ICAM4, RTN4RL1, ULBP1, FLT3, LRP1, GRID1, ISM2, FNDC1, GPR158, FGFR3, C1QL3, ALKAL2, EFNA2, TACSTD2, THPO, ROR2, TAC1, COL27A1, WNT4, LRP2, ZACN, GRM4, EMILIN2, NTNG2, GRIN1, CRHR1, COCH, NOTUM, F12, NGFR, WNT2B, BTN1A1, CRTAC1, SFRP5, WNT7B, MMP9, ICAM1, LTBP4, CALCB, MMP25, FGF17, BMP6, TMEM59L, EPHA6, LRFN2, KL, RET, GFRA2, WNT10B, WNT16, SCN4B, CRHR2, CALCA, FGF5, BDNF, WNT3, KIT, GRIN3B, ADGRB1, DHH, SHISA3, DLL3, NTF3, ESAM, CDCP1, CA4, DKK2, NPR1, BTNL9, RSPO3, PLXNA4, INSRR, PCDH8, GRIN2D, IDUA, DUOX2, NPPC, DLL4, SHISA7, LGR5, MEGF11
Column: srep37393-s5.xlsx-Signalling-Unnamed_36
Caption: Supplementary Table 6

Genes (140): DKK2, CRLF1, WNT3A, ALKAL2, GREM1, MMP25, RCN1, F12, CDH23, ROR2, FLT3, LGR5, ULBP2, CHRND, CPXM1, SLITRK5, SLC8A2, FGFR3, AMN, CDH22, NGFR, CDCP1, PTHLH, GDNF, PLXNA4, ADCYAP1, C1QL1, KREMEN2, BTNL9, LGI3, COL2A1, DLL4, NPPC, SHISA3, NPTX1, EPHA6, LTK, CA4, SCN4B, VGF, NTRK1, TMEM59L, EMILIN2, VSTM2B, C1QL3, FSTL4, CRHR2, FGF8, RET, WNT10B, WNT2B, GRIK5, DLL1, TRH, ICAM5, GABRA6, RGMA, MEGF11, CNTFR, ICAM1, WNT16, ULBP1, WNT7B, GRIN1, WNT10A, HS3ST1, NOTUM, ELFN2, CRTAC1, NXPH4, THPO, RTN4RL1, IHH, PTH1R, CALCA, COCH, PCDH17, GABRB2, CRHR1, COL27A1, CALCB, NMU, PCDH1, KL, GRID1, EGFLAM, MMP9, GPR158, WNT4, BTN1A1, BDNF, PROK2, LRFN2, LRP1, C1QL4, FGF19, POMC, ZACN, FLT4, ERBB4, FGF5, RAMP2, SFRP5, SHISA7, LRP2, INSRR, GFRA2, WNT6, KIRREL2, FGF17, GRM4, ADGRB1, DUOX2, NPR1, EFNA2, RSPO3, TAC1, TAFA2, ICAM4, BMP6, IDUA, OSTM1, NTF3, PCDH8, DLL3, ESAM, GRIN2D, WIF1, FLT1, KIT, ISM2, GRIN3B, FNDC1, LINGO1, TACSTD2, RTBDN, NTNG2, LTBP4, DHH, WNT3
Column: srep37393-s5.xlsx-Signalling-Unnamed_37
Caption: Supplementary Table 6

Genes (8): EMILIN2, CD8A, CRTAC1, BTNL9, GDF7, CDH23, GFRA2, MMP25
Column: srep37393-s5.xlsx-Signalling-Unnamed_39; srep37393-s5.xlsx-Signalling-Unnamed_40
Caption: Supplementary Table 6

Genes (135): LTBP4, FGF19, WNT7B, SFRP5, GRIN3B, ICAM4, NTRK1, RSPO3, PDGFRA, GDF6, LGR5, IGSF9B, LINGO3, INHBB, GDF7, GABRB2, OSTM1, PDGFA, COCH, ULBP1, GRIN2A, VGF, COL2A1, WNT2B, CA4, HS3ST1, CRHR2, GPR158, FGF17, UNC5A, GRIN1, SHISA7, CRHR1, CNTFR, CCK, NOTUM, BMP3, TNFRSF11A, BMP6, PTH1R, WNT3A, NTNG2, CDH22, DUOX2, EMILIN2, NTN1, GABRA4, LINGO1, ICAM1, BTN1A1, EFNA2, LRP2, TRH, F12, PTHLH, ERBB4, RET, TMEM132E, ICAM5, PCDH1, PRSS16, NPTX1, LRFN2, SLC8A2, SLITRK3, CRTAC1, EPHA6, CHRNB1, GDNF, LRFN5, NPR1, CHRD, C1QL1, HAPLN2, WNT6, PLXNA4, PAPLN, WNT11, GRID1, MMP9, THPO, RGMA, PCDH17, TAFA2, CDH23, NTF3, WNT9B, GRM4, MEGF11, INSRR, RELN, CDCP1, SFRP1, WNT10A, C1QL4, SPON1, ELFN2, BMP1, ISM2, WNT10B, WIF1, FGF8, NRN1, COMP, RTN4RL2, LGI3, KIT, BMP4, LRRC26, DLL3, NGFR, COL27A1, FLT4, PROK2, MMP25, NMU, FLT3, SCN4B, ULBP2, BDNF, TACSTD2, WNT16, WNT4, TMEM59L, GFRA2, POMC, RCN1, GABRB1, ROR2, GRIN2C, IDUA, EGFLAM, TMEFF2, CPXM1, GRIK5
Column: srep37393-s5.xlsx-Signalling-Unnamed_42
Caption: Supplementary Table 6

Genes (134): HS3ST1, LTBP4, TRH, ULBP1, WNT10A, VGF, NMU, NPR1, ICAM5, BTN1A1, GABRB1, SHISA7, TNFRSF11A, WIF1, EFNA2, NPTX1, SCN4B, GPR158, OSTM1, GFRA2, F12, ICAM4, GRIN1, INSRR, CHRNB1, HAPLN2, TACSTD2, WNT3A, COL27A1, BMP6, WNT10B, SLITRK3, TAFA2, IDUA, SFRP5, NTN1, CRHR2, ULBP2, GABRB2, BMP1, CRHR1, GRID1, TMEFF2, RTN4RL2, C1QL4, NTNG2, CHRD, GDNF, SLC8A2, UNC5A, BMP3, GRIN3B, EPHA6, CCK, WNT2B, CDH23, PDGFA, NTF3, ROR2, LRP2, NTRK1, CDCP1, TMEM132E, PTHLH, LRRC26, BMP4, SFRP1, INHBB, FGF17, ELFN2, POMC, ISM2, PCDH1, GDF6, NRN1, LGR5, NOTUM, COMP, CRTAC1, TMEM59L, COCH, WNT4, RGMA, MMP9, GABRA4, GRIN2A, THPO, MMP25, EGFLAM, PLXNA4, PROK2, WNT16, LRFN5, DLL3, PCDH17, BDNF, CNTFR, NGFR, GRM4, GDF7, RET, ICAM1, LINGO1, COL2A1, WNT7B, LGI3, RSPO3, CDH22, FLT4, GRIN2C, FLT3, PDGFRA, PRSS16, IGSF9B, RELN, LRFN2, CPXM1, DUOX2, CA4, PAPLN, KIT, PTH1R, LINGO3, WNT9B, RCN1, FGF19, EMILIN2, MEGF11, WNT11, FGF8, GRIK5, ERBB4, WNT6, C1QL1
Column: srep37393-s5.xlsx-Signalling-Unnamed_43
Caption: Supplementary Table 6

Genes (113): ROR2, PTH1R, CPXM1, NOTUM, GRM8, DLL4, ULBP2, GDF6, VGF, RCN1, FSTL4, OSTM1, RET, F12, SLITRK5, KIT, RGMA, ALKAL2, GRIK5, RSPO3, LRFN5, SLC8A2, NXPH4, RTBDN, KL, SPON1, ISM1, TMEM59L, FGF8, NMU, TNFRSF11A, WNT7B, INHBB, GRIN2A, DNER, ERBB4, LRRC26, NPR1, ACHE, BDNF, CCK, BMP4, RTN4RL2, RELN, EPHA6, FGF19, WNT16, ALK, CRTAC1, COMP, PDGFRA, CDH23, WNT2B, ADGRB1, NTN1, AMN, TACSTD2, NODAL, ISM2, MMP9, GFRA2, GRIN3B, C1QL1, WNT3A, TAFA2, MUC12, LRP2, WNT11, CBLN1, FLT3, LTK, COL27A1, BMP3, SHISA3, ICAM5, WNT3, LTBP4, ALKAL1, GDNF, LGI3, MEGF11, NPPC, BMP6, C1QL4, LGR5, FLT1, NPTX1, NGFR, KREMEN2, POMC, SHISA2, SFRP1, SHH, ULBP1, CA4, GRIN2D, SHISA7, SCN4B, WIF1, TMEFF2, BTN1A1, SFRP5, DLL3, CALCA, MMP25, ROBO3, SLITRK3, CNTFR, UNC5A, ELFN2, EFNA2, FGF17, CHRNA3
Column: srep37393-s5.xlsx-Signalling-Unnamed_45
Caption: Supplementary Table 6

Genes (112): UNC5A, TMEFF2, GRIK5, RGMA, ALKAL2, SFRP1, ICAM5, ULBP1, EPHA6, VGF, AMN, NOTUM, WNT3, TAFA2, LGR5, PTH1R, ALK, ERBB4, ISM2, ROBO3, CCK, TNFRSF11A, WNT16, COMP, MMP25, RET, FLT3, NTN1, NPTX1, FGF8, CA4, WNT7B, OSTM1, CPXM1, CRTAC1, CALCA, GDNF, SCN4B, WNT11, ACHE, SFRP5, SLITRK3, KL, BMP3, LTK, MUC12, C1QL1, POMC, KIT, MEGF11, BMP6, FLT1, C1QL4, F12, ADGRB1, LTBP4, LRFN5, TACSTD2, WNT3A, ROR2, NGFR, RELN, RTBDN, COL27A1, LGI3, SLITRK5, NPR1, NPPC, BMP4, PDGFRA, ELFN2, SLC8A2, TMEM59L, EFNA2, DLL3, GRIN2A, WNT2B, ISM1, WIF1, ALKAL1, SHISA3, GRIN3B, NMU, LRRC26, CHRNA3, SHH, FGF17, RTN4RL2, FGF19, FSTL4, BDNF, KREMEN2, INHBB, CBLN1, DNER, MMP9, CDH23, GRM8, SHISA7, DLL4, ULBP2, LRP2, RCN1, GFRA2, NODAL, CNTFR, GDF6, SHISA2, RSPO3, BTN1A1, GRIN2D, NXPH4
Column: srep37393-s5.xlsx-Signalling-Unnamed_46
Caption: Supplementary Table 6

Genes (152): ACHE, TACSTD2, BTN1A1, NTN1, GRIN3B, DNER, EPHA6, TRH, RAMP2, SFRP1, ISLR2, ULBP1, DUOX2, WNT9B, WNT10B, CRHR2, TMEM132E, COMP, WNT1, SCN4B, ERBB4, CRLF1, GRIN2A, RET, CALCA, ELFN2, EFNA2, FLT3, ALK, TNFRSF11A, COCH, CRHR1, GRM8, WNT3A, NGFR, NTF3, GRIN2C, CALCB, LRFN2, EMILIN2, GRIN2D, SLC8A2, KREMEN2, DLL1, MMP25, WNT4, C1QL1, CRTAC1, ISM1, ROBO3, NTRK1, GFRA2, WNT3, GRIN1, CHRNA3, IDUA, EGFLAM, SLITRK3, RELN, COL27A1, LRRC26, DHH, NPR1, PDGFRA, NOTUM, WNT7B, PCDH8, GABBR2, TMEFF2, CDH22, ICAM5, PLXNA4, SHH, PROK2, OSTM1, BMP6, FSTL4, NXPH4, TAFA2, CDCP1, GABRA6, VGF, ULBP2, CDH23, TAC1, SPON1, POMC, NMU, NTNG2, FLT1, LGR5, TMEM59L, RTN4RL2, PRSS16, GRM4, CBLN1, HS3ST1, LINGO1, GPR158, IGSF9B, ROR2, C1QL4, RGMA, FGFR3, BMP1, UNC5A, CPXM1, ISM2, LTK, FGF19, NRN1, ALKAL2, LRFN5, COL2A1, LINGO3, KIT, RTBDN, DKK2, WNT10A, AMN, GABRB2, PCDH1, HAPLN2, KL, PCDH17, GDNF, FNDC1, F12, LGI3, CD8A, SLITRK5, MEGF11, GDF6, WNT11, ESAM, C1QL3, ICAM4, COL15A1, CHRNB1, RSPO3, ICAM1, PAPLN, LRP2, NODAL, NPHS1, WIF1, INHBB, LTBP4, CA4, PDGFA, WNT16, DLL4
Column: srep37393-s5.xlsx-Signalling-Unnamed_51
Caption: Supplementary Table 6

Genes (151): PAPLN, FGF19, GABRB2, DUOX2, IGSF9B, CHRNB1, LRP2, PROK2, GABBR2, LGR5, NTF3, WNT3A, EPHA6, ICAM5, ICAM4, ULBP1, NGFR, KIT, AMN, GRIN1, LTK, FLT1, PCDH8, ISLR2, CRHR2, LRFN5, ELFN2, OSTM1, ALK, NTN1, DLL1, NODAL, GDF6, NPHS1, SLITRK3, HS3ST1, CBLN1, CDH22, CD8A, ACHE, FSTL4, MEGF11, F12, GRM4, SCN4B, CA4, ESAM, WNT16, TNFRSF11A, ISM2, TMEFF2, LRRC26, WNT11, COL2A1, WNT1, GRIN2C, RET, WNT4, FLT3, ERBB4, GRIN2D, WNT9B, WNT10A, PCDH17, CHRNA3, C1QL1, GFRA2, NTRK1, WNT10B, SLC8A2, RAMP2, CRTAC1, RTN4RL2, TMEM59L, IDUA, SFRP1, WNT7B, SHH, BTN1A1, RTBDN, EGFLAM, RELN, ULBP2, NTNG2, DNER, BMP1, CDCP1, DKK2, CRHR1, GDNF, HAPLN2, NPR1, VGF, NRN1, KL, C1QL3, ISM1, LGI3, GPR158, WNT3, GABRA6, PLXNA4, PRSS16, TAC1, FNDC1, WIF1, LINGO3, FGFR3, ALKAL2, COMP, COL15A1, GRIN2A, NXPH4, ROBO3, COCH, PDGFA, LRFN2, COL27A1, PDGFRA, ROR2, LINGO1, RSPO3, TACSTD2, TRH, INHBB, POMC, BMP6, NMU, TAFA2, TMEM132E, CALCA, DHH, CALCB, EMILIN2, UNC5A, EFNA2, SLITRK5, PCDH1, MMP25, KREMEN2, CRLF1, CPXM1, DLL4, LTBP4, GRIN3B, C1QL4, NOTUM, CDH23, RGMA, ICAM1, GRM8
Column: srep37393-s5.xlsx-Signalling-Unnamed_52
Caption: Supplementary Table 6

Genes (62): NPR1, MMP9, NMU, SLITRK3, ESAM, UNC5A, FLT4, COL2A1, SLITRK5, GDF6, PCDH17, IGSF9B, ICAM1, GRIK5, ULBP1, CA4, VGF, LRFN5, F12, WNT11, HAPLN2, KL, RELN, CALCB, GRIN2A, CDH23, ROBO3, COL15A1, DLL3, CRHR1, EPHA6, GREM1, ULBP2, LRP1, CHRNA3, CRTAC1, GRIN2D, TACSTD2, FGF19, RSPO3, CDH22, CDCP1, SHISA2, ISM1, SLC8A2, GRIN1, LTBP4, SCN4B, FGF8, PDGFRA, LRRC26, C1QL4, GRIN3B, NRXN2, NOTUM, RGMA, GRID1, LGI3, SFRP1, SHH, COCH, NXPH4
Column: srep37393-s5.xlsx-Signalling-Unnamed_54; srep37393-s5.xlsx-Signalling-Unnamed_55
Caption: Supplementary Table 6

Genes (12): DBX1, ZIC5, HOXB2, NKX3-2, LHX4, TBR1, HMX2, PAX6, PRDM13, SP9, NEUROG2, LBX1
Column: srep37393.nxml--ENSG; srep37393.nxml--gene_name
Caption: (at least 120 of the 122) normal tissue segmentations in the Roadmap data set (**Table 1**)  FBS classifier regions and genes associatedLBX1HMX2DBX1PAX6LHX4HOXB2RNU6-1313PTBR1SP9CCDC140NEUROG2NKX3-2PRDM13ZIC5

Paper: PMC5120258 (part 11 of 11)
